Paper: PMC11747985
Source: Rummagene, which extracts columns of genes from supplementary tables. Genes are given as human symbols even where the study used another organism, and not in the table's order.

Column: NIHMS2044634-supplement-2.xlsx-Disorders-Unnamed_1
Genes (182): ABCC6 ABCD4 ACOX1 AGXT ALAD ALDOB ALG1 ALG5 ALG8 ALG9 APOA1 APOE APRT ASL ASS1 ATP7A ATP7B ATPAF2 B3GLCT B4GAT1 BCS1L COG7 COQ2 COQ6 COQ7 COQ8B COQ9 COX10 COXFA4 CPOX CPT1A CPT2 CTNS CTSA CYB561 CYP24A1 CYP27A1 DGKE DHCR24 DHCR7 DHDDS DHODH EBP EHHADH ENPP1 EPG5 ETFA ETFB ETFDH ETHE1 FAH FARSB FBXL4 FUT8 FXYD2 G6PC1 GANAB GATM GCDH GLA GON7 GPHN GRHPR HAAO HAO1 HGD HMBS HMOX1 HOGA1 HPRT1 HSD17B4 HSPA9 KCNJ10 KMT2D KYNU LAGE3 LARS2 LCAT LCT LMBRD1 LPIN1 MMAA MMAB MMACHC MMADHC MMUT MOCOS MOCS1 MOCS2 MPV17 MRPL3 MRPL44 MRPS22 MRPS7 MT-ND5 MTHFD1 NADSYN1 NDUFAF2 NEU1 NFS1 NGLY1 NSDHL NUP107 NUP133 OCRL OPLAH OSGEP OTC PARS2 PC PCCA PCCB PDSS1 PDSS2 PEX1 PEX10 PEX11B PEX12 PEX13 PEX14 PEX16 PEX19 PEX2 PEX26 PEX3 PEX5 PEX6 PHYH PIK3C2A PLCE1 PMM2 POLRMT POR PORCN PPOX PRKCSH PRPS1 RAB23 RBM28 RMND1 RRM2B SARS2 SC5D SCARB2 SGPL1 SI SLC1A1 SLC22A12 SLC26A1 SLC26A6 SLC2A2 SLC2A9 SLC30A9 SLC37A4 SLC3A1 SLC5A1 SLC7A7 SLC7A9 SSBP1 STRA6 STX5 TACO1 TALDO1 TFAM TK2 TMEM126B TMEM70 TP53RK TPRKB TREX1 TRMT5 TWNK UMOD UMPS UQCC2 VIPAS39 VPS33A VPS33B WDR4 XDH XPNPEP3 YRDC
